Paper: PMC8171101
Gene lists read by software from the paper's tables and supplementary files (Rummagene). Names were converted to human gene symbols, whatever the organism studied; row order is not kept.

Column: thnov11p7092.nxml--Symbol
Caption: of IRX4 was increased (Table 1). It suggested that cells with mutated ASXL3, TP53, FSIP**2**  Differentially mutated genes before and after chemotherapy in never-smokersRYR1ABCA2COL22A1TTNVPS13BZSWIM6
Genes (6): ZSWIM6 COL22A1 RYR1 TTN ABCA2 VPS13B
